Gene lists read by software from the paper's tables and supplementary files (Rummagene). Names were converted to human gene symbols, whatever the organism studied; row order is not kept.

Genes (20): ADA2, ADK, ADORA1, ADORA2A, ADORA2B, ADORA3, AK1, ALPL, BST1, CD38, ENPP1, ENPP3, ENTPD1, ENTPD2, ENTPD3, ENTPD8, NME1, NME2, NT5E, PNP
Column: DataSheet_1.xlsx-Table_S1-Unnamed_2; DataSheet_1.xlsx-Table_S1-Unnamed_6
Caption: value < 0.05, Figure 5A . The detailed adjusted P values are shown in **Supplementary Table 8**  The correlation between the ADO signature and IC50 for 180 drugs in ovarian cell lines  Click here for additional data file

Paper: PMC9742553
